Source: Rummagene, which extracts columns of genes from supplementary tables. Genes are given as human symbols even where the study used another organism, and not in the table's order.

Genes (11): STAT4, HLA-DPA1, CYP2R1, IFIT1, ADAR, CYP27B1, SLC16A9, HLA-DPB1, UGT2B28, IFNL3, STAT3
Column: ciz084_suppl_supplementary-material.docx-2-Nearest_Gene_s
Caption: virus coinfection. An overview of the origin of included patients can be found in **Supplementary Table 1**  Click here for additional data file

Genes (13): PSMB2, SLC37A4, FAM124B, USO1, CCNI2, H2AC6, CD2AP, SEPTIN8, TFAP2E, SENP5, G3BP2, WNT11, NCBP2
Column: ciz084_suppl_supplementary-material.docx-3-GENE
Caption: virus coinfection. An overview of the origin of included patients can be found in **Supplementary Table 1**  Click here for additional data file

Paper: PMC6853659
